Gene lists read by software from the paper's tables and supplementary files (Rummagene). Names were converted to human gene symbols, whatever the organism studied; row order is not kept.

Genes (2147): A1BG, A2M, ABCA1, ABHD12, ABI3, ABL2, ABRACL, ACAA1, ACAP1, ACOT9, ACP2, ACP5, ACSL1, ACSL4, ACTB, ACTG1, ACTN1, ACTN4, ACTR2, ACTR3, ADA2, ADAM19, ADAM8, ADAM9, ADAMDEC1, ADAP2, ADAR, ADGRE2, ADGRE5, ADI1, ADIPOR1, ADISSP, ADM, ADPGK, ADRM1, AFDN, AFF4, AGPAT2, AGR2, AGTRAP, AHNAK, AHR, AIF1, AKAP13, AKAP9, AKR1A1, AKR1B1, AKT1S1, ALAS1, ALCAM, ALDH2, ALDOA, ALKBH7, ALOX5, ALOX5AP, ANAPC11, ANAPC16, ANKLE2, ANKRD10, ANKRD11, ANKRD33B, ANP32A, ANP32B, ANPEP, ANXA1, ANXA11, ANXA2, ANXA4, ANXA5, ANXA6, ANXA7, AOC1, AP1B1, AP1S2, AP2A2, AP2M1, AP2S1, AP3S1, APEX1, APH1A, APLP2, APMAP, APOBEC3A, APOC1, APOE, APP, APPL1, APRT, AQP9, ARAP2, AREG, ARF1, ARF3, ARF4, ARF5, ARFGAP3, ARGLU1, ARHGAP10, ARHGAP18, ARHGAP4, ARHGAP45, ARHGDIA, ARHGDIB, ARHGEF2, ARHGEF6, ARID4B, ARID5A, ARID5B, ARL2, ARL4C, ARL5B, ARL6IP1, ARL6IP4, ARL6IP5, ARL8A, ARL8B, ARLN, ARPC1B, ARPC2, ARPC3, ARPC4, ARPC5, ARPP19, ARRB2, ASAH1, ASAP1, ASMTL, ATF3, ATF5, ATF6, ATG3, ATOX1, ATP13A3, ATP1B1, ATP1B3, ATP2A2, ATP2B1, ATP2C1, ATP5F1A, ATP5F1B, ATP5F1C, ATP5F1D, ATP5F1E, ATP5IF1, ATP5MC1, ATP5MC2, ATP5MC3, ATP5ME, ATP5MF, ATP5MG, ATP5MJ, ATP5MK, ATP5PB, ATP5PD, ATP5PF, ATP5PO, ATP6AP1, ATP6AP2, ATP6V0B, ATP6V0D1, ATP6V0E1, ATP6V1B2, ATP6V1C1, ATP6V1E1, ATP6V1F, ATP6V1G1, ATP6V1H, ATRAID, ATRX, ATXN10, ATXN7, AUP1, AURKAIP1, AXL, AZIN1, B2M, B3GNT5, B4GALT1, B4GALT5, BACC1, BACE2, BACH1, BAG3, BANF1, BASP1, BAX, BAZ1A, BBLN, BCAP31, BCAT1, BCL11A, BCL2, BCL2A1, BCL2L1, BCL2L11, BCL3, BCL7C, BCLAF1, BEX3, BEX4, BHLHE40, BID, BIRC2, BIRC3, BLOC1S1, BLOC1S2, BLOC1S6, BLVRA, BLVRB, BMP2K, BNIP3, BNIP3L, BOLA3, BRD2, BRI3, BRK1, BSG, BST2, BTF3, BTG1, BTG2, BTG3, BTK, BUB3, BZW1, BZW2, C11orf58, C12orf57, C12orf75, C1QA, C1QB, C1QBP, C1QC, C1orf122, C1orf162, C1orf54, C1orf56, C2, C3AR1, C5AR1, C5orf15, C6orf62, C9orf72, CACYBP, CALCRL, CALHM6, CALM1, CALM2, CALM3, CALR, CALU, CAMK1, CAMLG, CANX, CAP1, CAPG, CAPN2, CAPNS1, CAPZA1, CAPZA2, CAPZB, CARD16, CASP1, CASP4, CASP7, CAT, CBR1, CBX3, CBX6, CCDC167, CCDC28B, CCDC47, CCDC50, CCDC85B, CCDC88A, CCL17, CCL18, CCL19, CCL2, CCL20, CCL22, CCL3, CCL3L3, CCL4, CCL4L2, CCM2, CCND2, CCND3, CCNDBP1, CCNG2, CCNI, CCNL1, CCR7, CCRL2, CCT2, CCT3, CCT6A, CCT8, CD14, CD151, CD163, CD164, CD1C, CD1E, CD200, CD274, CD300A, CD300E, CD36, CD37, CD4, CD40, CD44, CD47, CD48, CD52, CD53, CD55, CD58, CD59, CD63, CD68, CD69, CD7, CD70, CD74, CD80, CD81, CD82, CD83, CD84, CD86, CD9, CD93, CD99, CDC37, CDC42, CDC42EP3, CDC42SE1, CDC42SE2, CDK2, CDK2AP1, CDK2AP2, CDKN1A, CDYL, CEACAM4, CEBPB, CEBPD, CELF2, CEP135, CEP350, CERS6, CFD, CFL1, CFLAR, CFP, CHCHD10, CHCHD2, CHD1, CHD3, CHD6, CHID1, CHLSN, CHMP1B, CHMP2A, CHMP4A, CHMP4B, CHMP5, CHORDC1, CHST7, CIAO2A, CIAO2B, CIB1, CIITA, CIMAP1B, CIRBP, CISD2, CISD3, CITED2, CKB, CKLF, CKS2, CLDND1, CLEC10A, CLEC11A, CLEC12A, CLEC2B, CLEC4A, CLEC4E, CLEC5A, CLEC7A, CLIC1, CLIC2, CLINT1, CLK1, CLN8, CLNS1A, CLPTM1, CLTA, CLTB, CLTC, CLU, CMPK1, CMTM3, CMTM6, CNBP, CNDP2, CNIH1, CNIH4, CNN2, CNPY3, CNRIP1, COA1, COLGALT1, COMMD1, COMMD4, COMMD6, COMMD9, COMT, COPE, COPS3, COPS6, COPS9, CORO1A, CORO1B, CORO1C, COTL1, COX14, COX17, COX4I1, COX5A, COX5B, COX6A1, COX6B1, COX6C, COX7B, COX7C, COX8A, COXFA4, COXFA4L3, CPA3, CPM, CPNE1, CPVL, CREBL2, CREBRF, CREG1, CREM, CRIP1, CRLF2, CRTAP, CSDE1, CSF1R, CSF2RA, CSF2RB, CSF3R, CSGALNACT2, CSRNP1, CST3, CST7, CSTA, CSTB, CTNNA1, CTNNB1, CTSA, CTSB, CTSC, CTSD, CTSH, CTSL, CTSS, CTSW, CTSZ, CUL1, CUTA, CXCL1, CXCL16, CXCL2, CXCL3, CXCL5, CXCL8, CXCR4, CXXC5, CYB5A, CYB5R3, CYBA, CYBB, CYC1, CYCS, CYFIP1, CYP2S1, CYRIA, CYRIB, CYSTM1, CYTH1, CYTIP, DAB2, DAD1, DAP3, DAPK1, DAPP1, DAZAP2, DBI, DBNL, DCTN3, DCXR, DDAH2, DDIT4, DDOST, DDRGK1, DDT, DDX17, DDX21, DDX24, DDX3X, DDX46, DDX5, DDX6, DECR1, DEGS1, DEK, DENND5A, DERL1, DHRS7, DLGAP4, DMXL2, DNAJA1, DNAJA4, DNAJB1, DNAJB4, DNAJB6, DNAJC15, DNAJC19, DNAJC21, DNAJC3, DNAJC4, DNASE2, DNMT1, DNPH1, DOCK8, DOK2, DPP7, DPP9, DPY30, DPYSL2, DRAM1, DRAM2, DRAP1, DSE, DSTN, DUSP1, DUSP10, DUSP2, DUSP22, DUSP23, DUSP3, DUSP4, DUSP5, DUSP6, DUT, DYNC1I2, DYNC1LI1, DYNLL1, DYNLRB1, DYNLT1, EBI3, ECH1, ECHS1, EDEM1, EDF1, EEF1A1, EEF1B2, EEF1D, EEF2, EFHD2, EGR1, EHD1, EID1, EIF1, EIF1B, EIF3D, EIF3E, EIF3F, EIF3G, EIF3H, EIF3I, EIF3K, EIF3L, EIF3M, EIF4A2, EIF4A3, EIF4B, EIF4E, EIF4EBP1, EIF4H, EIF5, EIF5A, EIF5B, EIF6, ELF1, ELL2, ELOB, ELOC, ELOVL1, ELOVL5, EMC10, EMC7, EMD, EMILIN2, EML4, EMP1, EMP3, ENG, ENO1, ENPP4, ENSA, ENTPD1, ENY2, EPB41L3, EPC1, EPM2AIP1, EPN1, EPS15, EPSTI1, EREG, ERGIC1, ERGIC3, ERH, ERICH1, ERN1, ERO1A, ERP29, ERP44, ESD, ETF1, ETFA, ETFB, ETS2, ETV3, ETV6, EVI2A, EVI2B, EVL, EZH2, EZR, FAAP20, FABP5, FAM107B, FAM110A, FAM120A, FAM162A, FAM174C, FAM177A1, FAM89B, FAU, FBL, FBP1, FCER1A, FCER1G, FCGR1A, FCGR2A, FCGR2B, FCGR3A, FCGRT, FCN1, FDFT1, FDPS, FDX1, FERMT3, FEZ2, FGL2, FGR, FIBP, FIS1, FKBP1A, FKBP2, FKBP3, FKBP4, FLNA, FLT3, FMNL1, FMNL2, FNBP1, FNBP4, FNDC3B, FNIP2, FOLR2, FOS, FOSB, FOSL2, FOXN3, FOXP1, FPR1, FPR2, FPR3, FRMD4B, FSCN1, FTH1, FTL, FUCA1, FUCA2, FUNDC2, FUOM, FUS, FXR1, FXYD5, FYB1, FYN, FYTTD1, G0S2, G3BP1, G3BP2, GAA, GABARAP, GABARAPL1, GABARAPL2, GADD45A, GADD45B, GADD45G, GADD45GIP1, GALC, GAPDH, GAS6, GATA2, GBA1, GBP1, GBP2, GCA, GCH1, GCHFR, GCSAM, GDI2, GHITM, GIMAP4, GK, GLA, GLB1, GLIPR1, GLIPR2, GLMP, GLRX, GLS, GLUD1, GLUL, GM2A, GMFG, GNA13, GNA15, GNAI2, GNAQ, GNAS, GNB1, GNB2, GNB4, GNG5, GNPDA1, GNPTAB, GNS, GOLIM4, GPAT3, GPBP1, GPCPD1, GPNMB, GPR132, GPR137B, GPR157, GPR183, GPR34, GPR65, GPR84, GPRIN3, GPSM3, GPX1, GPX3, GPX4, GRAMD1A, GRB2, GRINA, GRK3, GRN, GRSF1, GSN, GSTK1, GSTO1, GSTP1, GTF2B, GTF2E2, GTF2H5, GTF3A, GTF3C6, GTPBP1, GUK1, GUSB, GYPC, H1-10, H2AJ, H2AX, H2AZ1, H2AZ2, H3-3A, H3-3B, H4C3, H6PD, HACD4, HADHA, HADHB, HAPLN3, HAVCR2, HAX1, HBEGF, HCK, HCLS1, HCST, HDC, HEBP1, HERPUD1, HES4, HEXA, HEXB, HGSNAT, HIF1A, HIGD2A, HIKESHI, HILPDA, HINT1, HIVEP1, HK2, HLA-A, HLA-B, HLA-C, HLA-DMA, HLA-DMB, HLA-DOA, HLA-DOB, HLA-DPA1, HLA-DPB1, HLA-DQA1, HLA-DQA2, HLA-DQB1, HLA-DRA, HLA-DRB1, HLA-DRB5, HLA-E, HLA-F, HM13, HMG20B, HMGA1, HMGB1, HMGB2, HMGCS1, HMGN1, HMGN2, HMGN3, HMOX1, HMSD, HNMT, HNRNPA0, HNRNPA1, HNRNPA2B1, HNRNPAB, HNRNPC, HNRNPD, HNRNPDL, HNRNPF, HNRNPH1, HNRNPK, HNRNPM, HNRNPR, HNRNPU, HP1BP3, HPGD, HPGDS, HPSE, HSBP1, HSD17B10, HSD17B11, HSD17B4, HSP90AA1, HSP90AB1, HSP90B1, HSPA1A, HSPA1B, HSPA5, HSPA6, HSPA8, HSPB1, HSPD1, HSPE1, HSPH1, HTATIP2, HUWE1, IAH1, ICAM1, ICAM3, ID2, ID3, IDH1, IDH2, IDH3G, IDO1, IDS, IER2, IER3, IER5, IFI16, IFI27, IFI27L2, IFI30, IFI6, IFITM1, IFITM2, IFITM3, IFNGR1, IFNGR2, IGBP1, IGF2R, IGSF6, IKZF1, IL10RA, IL10RB, IL13RA1, IL15, IL18, IL1A, IL1B, IL1R2, IL1RN, IL2RA, IL2RG, IL32, IL33R, IL4I1, IL6, IL6R, IL7R, ILF2, ILK, INHBA, INSIG1, INSM1, IQGAP1, IQGAP2, IRAK2, IRAK3, IRF1, IRF2BP2, IRF4, IRF7, IRF8, ISCU, ISG15, ISG20, ITGA5, ITGAM, ITGAX, ITGB1, ITGB2, ITM2A, ITM2B, ITM2C, ITPR2, IVNS1ABP, JAK1, JAML, JARID2, JCHAIN, JMJD1C, JOSD1, JOSD2, JPT1, JTB, JUN, JUNB, JUND, KCMF1, KCNK6, KCNMA1, KCTD12, KDELR1, KDELR2, KDM2A, KDM2B, KDM6B, KHDRBS1, KIAA0930, KIF2A, KIF5B, KIT, KLF2, KLF4, KLF6, KLRB1, KMO, KMT2A, KMT2E, KPNA2, KPNB1, KRT10, KRT8, KRTCAP2, KYNU, LAD1, LAIR1, LAMP1, LAMP2, LAMP3, LAMTOR1, LAMTOR2, LAMTOR4, LAMTOR5, LAP3, LAPTM4A, LAPTM5, LAT, LAT2, LCP1, LCP2, LDHA, LDHB, LDLRAD4, LEO1, LEPROT, LEPROTL1, LGALS1, LGALS2, LGALS3, LGALS3BP, LGALS9, LGMN, LHFPL2, LILRA5, LILRB2, LILRB3, LILRB4, LIMD2, LIMS1, LIPA, LITAF, LMAN2, LMNA, LMNB1, LMO4, LPAR6, LPCAT1, LPXN, LRP1, LRPAP1, LRRC25, LRRFIP2, LSM2, LSM3, LSM4, LSM5, LSM6, LSM7, LSM8, LSP1, LST1, LTA4H, LTAP1, LTB, LTC4S, LUC7L3, LY6E, LY75, LY86, LY96, LYN, LYSMD2, LYST, LYZ, M6PR, MACF1, MACROH2A1, MAD2L2, MAF, MAF1, MAFB, MAFF, MAFG, MAGOH, MALSU1, MALT1, MANBA, MAOB, MAP1LC3B, MAP2K1, MAP2K3, MAP3K1, MAP3K13, MAP3K8, MAP4, MAP4K4, MARCKS, MARCKSL1, MAT2A, MBNL1, MBOAT2, MCEMP1, MCL1, MCM5, MCOLN2, MCTS1, MCUB, MDH1, MDH2, ME2, MEAF6, MED10, MED13L, MEF2C, MERTK, MESD, METRNL, METTL9, MFSD1, MFSD12, MGAT1, MGAT4A, MGLL, MGMT, MGST2, MGST3, MICOS10, MICOS13, MIF, MKNK1, MKNK2, MLEC, MMD, MMP12, MMP14, MMP19, MMP9, MNDA, MOB1A, MOB1B, MOB3A, MOB3B, MOB4, MORF4L1, MPC1, MPC2, MPEG1, MPG, MPHOSPH6, MPHOSPH8, MPP1, MRC1, MREG, MRPL18, MRPL20, MRPL23, MRPL34, MRPL40, MRPL41, MRPL51, MRPL54, MRPL57, MRPS15, MRPS16, MRPS21, MRPS34, MRPS6, MS4A2, MS4A4A, MS4A6A, MS4A7, MSN, MSR1, MT1X, MT2A, MTCH1, MTCH2, MTDH, MTHFD2, MTHFS, MVP, MXD1, MXD4, MYADM, MYD88, MYDGF, MYH9, MYL12A, MYL12B, MYL6, MYO1F, MYO1G, MZT2A, MZT2B, N4BP2L1, N4BP2L2, NAA10, NAA20, NAA25, NAA38, NAAA, NABP1, NACA, NAGA, NAGK, NAIP, NAMPT, NANS, NAP1L1, NAPA, NARS1, NBDY, NBN, NCCRP1, NCF1, NCF2, NCF4, NCKAP1L, NCOA4, NCOR1, NDE1, NDFIP1, NDFIP2, NDRG1, NDRG2, NDUFA1, NDUFA11, NDUFA12, NDUFA13, NDUFA2, NDUFA3, NDUFA5, NDUFA6, NDUFA8, NDUFAB1, NDUFAF3, NDUFB1, NDUFB10, NDUFB11, NDUFB2, NDUFB3, NDUFB4, NDUFB5, NDUFB6, NDUFB7, NDUFB8, NDUFB9, NDUFC1, NDUFC2, NDUFS5, NDUFS6, NDUFS7, NDUFS8, NDUFV1, NDUFV2, NECAP2, NECTIN2, NEDD8, NENF, NET1, NEU1, NFAT5, NFE2L2, NFKB1, NFKB2, NFKBIA, NFKBID, NFKBIE, NFKBIZ, NHP2, NIBAN1, NICOL1, NINJ1, NKTR, NLRP3, NME1, NME3, NMRK1, NOL7, NOP10, NOP53, NOPCHAP1, NPC2, NPL, NPM1, NQO2, NR3C1, NR4A1, NR4A2, NR4A3, NRP1, NRP2, NSA2, NSD3, NSMCE1, NTAN1, NUB1, NUCB1, NUCB2, NUCKS1, NUCLEOLIN, NUDC, NUDT1, NUDT14, NUMB, NUP214, NUP62, NUPR1, NUTF2, OASL, OAZ1, OAZ2, OCIAD1, OGFRL1, OLA1, OLFML2B, OLR1, OPN3, ORAI1, OS9, OSBPL8, OSER1, OSM, OST4, OSTC, OSTF1, OTUD1, OXA1L, P2RY10, P4HA1, P4HB, PA2G4, PABPC1, PABPC4, PAFAH1B2, PAK1, PAPSS1, PARK7, PARP1, PARP14, PARVG, PCBD1, PCBP2, PCNP, PDCD4, PDCD5, PDCD6, PDCL3, PDE4A, PDE4B, PDE4DIP, PDE7A, PDIA3, PDIA4, PDIA6, PDXK, PEA15, PEBP1, PECAM1, PELI1, PEPD, PET100, PFDN2, PFDN5, PFKFB3, PFKL, PFN1, PGD, PGK1, PGLS, PHACTR1, PHACTR4, PHB1, PHB2, PHF20, PHKB, PHLDA1, PHLDA2, PHPT1, PICALM, PIK3AP1, PIK3R1, PILRA, PIM1, PIM3, PIN1, PKIB, PKM, PLA2G7, PLAAT3, PLAAT4, PLAC8, PLAGL1, PLAU, PLAUR, PLD3, PLD4, PLEK, PLEKHA5, PLEKHB2, PLEKHO1, PLGRKT, PLIN2, PLIN3, PLK3, PLP2, PLPP1, PLSCR1, PLTP, PLXDC2, PLXNC1, PLXND1, PMAIP1, PMP22, PNISR, PNN, PNP, PNPLA8, PNRC1, POGLUT1, POLE4, POLR1F, POLR2E, POLR2G, POLR2I, POLR2J, POLR2K, POLR2L, POLR3GL, POMP, PPA1, PPDPF, PPHLN1, PPIA, PPIB, PPIF, PPIG, PPM1G, PPM1K, PPP1CA, PPP1CB, PPP1CC, PPP1R14A, PPP1R14B, PPP1R15A, PPP1R15B, PPP1R2, PPP4R2, PPT1, PRCP, PRDM1, PRDM2, PRDX1, PRDX2, PRDX3, PRDX4, PRDX5, PRDX6, PRELID1, PREX1, PRKAR1A, PRMT1, PRMT2, PRMT9, PRNP, PRPF6, PRR13, PRRG4, PSAP, PSENEN, PSIP1, PSMA1, PSMA2, PSMA3, PSMA4, PSMA5, PSMA7, PSMB1, PSMB10, PSMB2, PSMB3, PSMB4, PSMB5, PSMB6, PSMB8, PSMB9, PSMC1, PSMC2, PSMC3, PSMC5, PSMD13, PSMD14, PSMD4, PSMD7, PSMD8, PSME1, PSME2, PSMG2, PTBP1, PTBP3, PTGER4, PTGES2, PTGES3, PTGIR, PTGS1, PTGS2, PTK2B, PTMA, PTMS, PTP4A1, PTP4A2, PTPN1, PTPN12, PTPN2, PTPN6, PTPN7, PTPRC, PTPRE, PTRHD1, PTTG1IP, PYCARD, PYURF, QKI, QSOX1, RAB10, RAB11A, RAB11FIP1, RAB13, RAB1A, RAB20, RAB29, RAB2A, RAB31, RAB32, RAB5B, RAB5C, RAB5IF, RAB7A, RAB8A, RAB8B, RAB9A, RABAC1, RAC1, RAC2, RACK1, RAD21, RAD23A, RALA, RALY, RAMP1, RAN, RANBP1, RANBP2, RAP1A, RAP1B, RAP2A, RAP2B, RAPGEF1, RAPGEF2, RASGEF1B, RASGRP3, RASSF2, RASSF4, RASSF5, RB1, RBIS, RBM3, RBM39, RBM47, RBM8A, RBMS1, RBMX, RBPJ, RBX1, RCAN1, REEP5, REL, RELB, RENBP, REPIN1, RER1, RETN, REX1BD, RFTN1, RGCC, RGS1, RGS10, RGS13, RGS19, RGS2, RHBDD2, RHEB, RHOA, RHOB, RHOC, RHOF, RHOG, RHOH, RILPL2, RIOK3, RIPK2, RNASE1, RNASE6, RNASEH2C, RNASET2, RNF115, RNF13, RNF130, RNF144B, RNF145, RNF149, RNF181, RNF19B, RNF213, RNF7, RNH1, RNPEP, RNPS1, ROCK1, ROMO1, RPN1, RPN2, RRBP1, RSL1D1, RSL24D1, RSRC2, RSRP1, RTF2, RTN3, RTN4, RTRAF, RUBCN, RUFY3, RUNX1, RUNX3, RWDD1, RYBP, S100A10, S100A11, S100A12, S100A13, S100A4, S100A6, S100A8, S100A9, S100B, SAFB, SAMHD1, SAMSN1, SAP18, SARAF, SAT1, SAT2, SATB1, SBDS, SBNO1, SCAF11, SCAMP2, SCARB2, SCD, SCNM1, SCP2, SCPEP1, SDC2, SDC3, SDC4, SDCBP, SDF2L1, SDF4, SDHB, SDHC, SDHD, SDS, SDSL, SEC11A, SEC11C, SEC14L1, SEC61B, SEC61G, SEC62, SELENOF, SELENOH, SELENOK, SELENOP, SELENOS, SELENOT, SELENOW, SELL, SEMA7A, SEPTIN2, SEPTIN6, SEPTIN7, SEPTIN9, SERBP1, SERF2, SERINC1, SERINC3, SERP1, SERPINA1, SERPINB1, SERPINB6, SERPINB9, SERPINF1, SERPING1, SERPINH1, SERTAD1, SERTAD2, SESTD1, SET, SF1, SF3B2, SFPQ, SFT2D1, SGK1, SGPL1, SH2B3, SH3BGRL, SH3BGRL3, SH3BP5, SIAH1, SIAH2, SINHCAF, SIRAL2, SIRPA, SIVA1, SKAP2, SKIL, SKP1, SLA, SLAMF8, SLC11A1, SLC15A3, SLC15A4, SLC16A10, SLC16A3, SLC18A2, SLC25A11, SLC25A19, SLC25A24, SLC25A3, SLC25A33, SLC25A37, SLC25A39, SLC25A5, SLC25A6, SLC2A3, SLC31A1, SLC31A2, SLC38A1, SLC38A2, SLC39A1, SLC39A8, SLC40A1, SLC43A2, SLC43A3, SLC44A1, SLC4A7, SLC5A3, SLC6A6, SLC7A11, SLC7A5, SLC7A7, SLC8A1, SLCO2B1, SLCO5A1, SLIRP, SMAP1, SMAP2, SMARCE1, SMC5, SMCHD1, SMCO4, SMDT1, SMG1, SMIM14, SMIM26, SMIM3, SMIM30, SMNDC1, SMS, SMYD3, SNAP23, SNAPC1, SNN, SNRNP70, SNRPB, SNRPC, SNRPD1, SNRPD2, SNRPD3, SNRPE, SNRPF, SNRPG, SNRPN, SNU13, SNX10, SNX11, SNX17, SNX2, SNX3, SNX5, SNX6, SNX8, SNX9, SOCS1, SOCS2, SOCS3, SOD1, SOD2, SON, SOX4, SPAG7, SPAG9, SPATS2L, SPCS1, SPECC1, SPEN, SPG21, SPHK1, SPI1, SPINT2, SPN, SPP1, SPPL2A, SPRED1, SPRED2, SQOR, SQSTM1, SRGN, SRI, SRP14, SRP72, SRP9, SRRM1, SRRM2, SRSF10, SRSF11, SRSF2, SRSF3, SRSF5, SRSF7, SSB, SSBP1, SSNA1, SSR1, SSR2, SSR3, SSR4, SSU72, ST13, ST14, ST8SIA4, STAB1, STARD7, STAT1, STAT3, STAT5A, STIP1, STK17A, STK17B, STK4, STMN1, STOM, STRAP, STUB1, STX11, STX7, STXBP2, SUB1, SULF2, SUMO2, SUMO3, SUPT4H1, SUZ12, SWAP70, SYAP1, SYF2, SYNCRIP, SYNGR2, SYPL1, SYTL3, TAF10, TAF1D, TAF7, TAGLN2, TALDO1, TAMALIN, TAP1, TAP2, TAPBP, TAX1BP1, TBC1D4, TBC1D8, TBC1D9, TBCA, TBCB, TBXAS1, TCEA1, TCEAL4, TCEAL8, TCEAL9, TCF25, TCF4, TCIRG1, TCN2, TCOF1, TCP1, TECR, TERF2IP, TES, TET2, TEX264, TFEC, TFF3, TFG, TFPT, TFRC, TGFB1, TGFBI, TGIF1, TGOLN2, THAP2, THBD, THBS1, THEMIS2, THOC7, THRAP3, TIMM13, TIMM8B, TIMP1, TIMP2, TKT, TLE5, TLN1, TLR2, TM6SF1, TM9SF2, TMA7, TMBIM4, TMBIM6, TMC8, TMCC3, TMCO1, TMED10, TMED2, TMED9, TMEM109, TMEM123, TMEM131, TMEM147, TMEM14B, TMEM14C, TMEM160, TMEM167A, TMEM176A, TMEM176B, TMEM179B, TMEM208, TMEM219, TMEM230, TMEM258, TMEM273, TMEM50A, TMEM59, TMEM70, TMEM9B, TMOD3, TMSB10, TMSB4X, TNF, TNFAIP2, TNFAIP3, TNFAIP6, TNFAIP8, TNFRSF14, TNFRSF18, TNFRSF1A, TNFRSF1B, TNFRSF4, TNFRSF9, TNFSF10, TNFSF12, TNFSF13B, TNFSF14, TNFSF9, TNIP1, TNIP2, TNIP3, TOMM20, TOMM22, TOMM7, TOP1, TOR1AIP2, TOR3A, TPI1, TPM3, TPM4, TPP1, TPSAB1, TPSB2, TPT1, TRA2A, TRABD, TRADD, TRAF1, TRAFD1, TRAM1, TRAPPC1, TRAPPC2L, TREM1, TREM2, TRIP10, TRIR, TRMT112, TSC22D1, TSC22D3, TSEN54, TSPAN13, TSPAN3, TSPAN33, TSPAN4, TSPO, TSPYL2, TSTD1, TTYH2, TTYH3, TUBA1A, TUBA1B, TUBA1C, TUBB, TUBB2A, TUBB4B, TUBB6, TUFM, TVP23A, TWF2, TXN, TXN2, TXNDC12, TXNDC17, TXNIP, TXNL1, TYMP, TYROBP, UBA52, UBB, UBC, UBE2A, UBE2D1, UBE2D2, UBE2E1, UBE2E2, UBE2F, UBE2I, UBE2L3, UBE2L6, UBE2R2, UBE2S, UBL5, UBXN1, UBXN4, UCP2, UFC1, UGCG, UNC93B1, UPP1, UQCC2, UQCC5, UQCR10, UQCR11, UQCRB, UQCRC1, UQCRC2, UQCRFS1, UQCRH, UQCRQ, USF2, USP12, USP15, UVRAG, VAMP2, VAMP5, VAMP8, VAPA, VASP, VAT1, VCAN, VCP, VDAC1, VDAC2, VEGFA, VEGFB, VIM, VKORC1, VMO1, VMP1, VOPP1, VPS28, VPS29, VPS35, VSIG4, VSIR, VWA5A, WARS1, WAS, WASF2, WASHC4, WDR1, WDR33, WDR83OS, WHAMM, WIPF1, WNK1, WTAP, XBP1, XRCC5, XRCC6, XRN2, YBX1, YBX3, YIF1B, YPEL5, YWHAB, YWHAE, YWHAH, YWHAQ, YWHAZ, ZBTB10, ZBTB43, ZC3H12A, ZC3H7A, ZC3H7B, ZC3HAV1, ZCRB1, ZDHHC12, ZDHHC18, ZEB2, ZFAND2A, ZFAND5, ZFHX3, ZFP36, ZFP36L1, ZFP36L2, ZFYVE16, ZNF267, ZNF331, ZNF706, ZNG1A, ZNG1E, ZYX
Column: 262_2025_4027_MOESM5_ESM.xlsx-Myeloid_cells-Supplementary_Table_1-5_Marker_genes_for_myeloid_cell_clusters

Paper: PMC12033131 (part 2 of 3)
